Source: Rummagene, which extracts columns of genes from supplementary tables. Genes are given as human symbols even where the study used another organism, and not in the table's order.

Genes (1026): ABCA1, ABCB1, ABCC1, ABCC2, ABCC3, ABCC6, ABCC8, ABCD1, ABCG1, ABCG2, ABCG8, ACACA, ACAT1, ACAT2, ACE, ACKR3, ACOX2, ACTN2, ACTN4, ADA, ADAM17, ADAMTS13, ADD1, ADI1, ADIPOQ, ADIPOR1, ADIPOR2, ADM, ADM2, ADORA1, ADORA2B, ADRA1A, ADRA1B, ADRA1D, ADRB2, AFF3, AFG2B, AGER, AGT, AGTR1, AGTR2, AGXT, AHI1, AHSA1, AHSG, AIMP2, AIP, AIRE, AKT1, AKT2, ALAS2, ALB, ALMS1, ALOX5, ALPK1, AMER1, AMN, ANGPT2, ANKH, ANKS3, ANKS6, ANXA5, AOC3, AP3B1, APOA1, APOA4, APOB, APOE, APOL1, APOL3, APOL4, APP, APRT, AQP5, AR, ARG2, ARHGDIA, ARL11, ARSA, ASIP, ASXL1, ATF3, ATL1, ATM, ATN1, ATP12A, ATP1A1, ATP5F1B, ATP5PF, ATP6AP2, ATP7A, ATP7B, ATXN2, AVPR2, AZGP1, B2M, B3GAT1, BCAS3, BCAT1, BCL2, BDKRB1, BDKRB2, BECN1, BGLAP, BIRC7, BMP1, BMP2, BMP4, BMP6, BMP7, BMS1, BNIP3, BRCA2, BTBD9, BTD, BTK, C1QA, C1QL1, C3, C4B, C5, C5AR1, C6, CABIN1, CACNA1C, CALCA, CALM2, CAPG, CARD9, CASP1, CASP12, CASP3, CASR, CAT, CAV1, CBLB, CBR1, CC2D2A, CCL14, CCL15, CCL2, CCL3, CCL4, CCL5, CCN2, CCR1, CCR2, CCR5, CD14, CD151, CD163, CD19, CD248, CD274, CD28, CD2AP, CD36, CD40, CD40LG, CD44, CD46, CD59, CD68, CD79A, CDAN1, CDC73, CDH1, CDH16, CDH9, CDK12, CDKN1A, CDKN1B, CDKN2A, CERS2, CETP, CFH, CFHR1, CFHR3, CFHR5, CFTR, CHDH, CHGA, CHP1, CHPT1, CHRM3, CHST11, CISD1, CISH, CITED2, CLCN5, CLDN16, CLDN19, CLEC7A, CLTRN, CLU, CNDP1, CNOT3, CNR1, CNR2, COL15A1, COL1A1, COL25A1, COL3A1, COL4A3, COL4A4, COL4A5, COL5A1, COQ8B, CPOX, CPS1, CPT1A, CPT2, CR1, CREB3L4, CREBBP, CRH, CRK, CRP, CRYAB, CSF2, CSPP1, CSRP2, CST3, CTLA4, CTNNB1, CTNS, CTSL, CTSS, CUBN, CUX1, CX3CR1, CXADR, CXCL11, CXCL12, CXCL8, CXCR2, CXCR3, CXCR4, CYBA, CYBB, CYGB, CYP11B2, CYP1A1, CYP24A1, CYP27B1, CYP2B6, CYP2C19, CYP2C8, CYP2D6, CYP3A4, CYP3A5, CYP7B1, DAB2, DACH1, DCDC2, DCN, DCTN4, DDAH1, DDAH2, DDC, DDIT3, DDOST, DDR1, DECR1, DEFB1, DGAT1, DGAT2, DGKE, DICER1, DKC1, DKK3, DMPK, DNAAF11, DNAAF2, DNAAF4, DNAH11, DNAH8, DNAJB11, DNAJB6, DNAJC13, DNAJC16, DNASE1, DNM1L, DOK6, DPP4, DRD1, DRD2, DSTYK, DYNC2I2, DYSF, DZIP1L, ECE1, EDN1, EDNRA, EEF1A2, EFNB2, EGF, EGFR, EGR1, ELMO1, ELN, ENG, ENPP1, ENTPD1, EPAS1, EPB42, EPHX1, EPO, EPOR, EREG, ERRFI1, ERVW-1, ESR1, ETF1, ETS1, ETV5, EXTL2, EZR, F2, F2RL1, F3, F7, FABP1, FAF1, FAH, FAM13A, FAM78B, FAN1, FANCA, FANCM, FARSB, FAS, FASLG, FASN, FBN1, FBN2, FBXL20, FBXW4, FCAR, FCGR2A, FCGR2B, FCGR3A, FCGR3B, FCGRT, FEN1, FERMT1, FERMT2, FGB, FGF1, FGF13, FGF2, FGF23, FGFR1, FGFR4, FHL1, FIG4, FIS1, FLT1, FN1, FOLH1, FOXC1, FOXC2, FOXD3, FOXI1, FOXP3, FRMD3, FRMD7, FTO, FUT8, FXYD2, GABPA, GALNT3, GATA3, GCKR, GCLM, GDE1, GDF15, GDNF, GFI1B, GFRA3, GGT1, GH1, GHR, GHRL, GJA1, GLA, GLB1, GLI1, GLI2, GLI3, GLIPR2, GLIS2, GLIS3, GLP1R, GNAS, GNB3, GNMT, GNRHR, GORASP1, GPHN, GPX1, GRAP2, GRIP1, GRK4, GSN, GSTK1, GSTM1, GSTP1, GSTT1, GTPBP4, GUCA2B, GZMB, HAMP, HAS2, HAVCR1, HAX1, HBB, HBEGF, HCK, HCRT, HFE, HGF, HIF1A, HILPDA, HIPK2, HLA-A, HLA-B, HLA-DRA, HLA-DRB1, HLA-G, HMGB1, HMGCR, HMOX1, HNF1B, HNF4A, HNRNPD, HOXA9, HP, HPGDS, HPS1, HPS6, HPSE, HRAS, HSD11B1, HSD11B2, HSD17B6, HSPA14, HSPA1A, HSPA1B, HSPA4, HSPD1, HTR1A, HTRA2, HTT, ICAM1, ID1, ID2, IDE, IDI2, IDS, IFNG, IFRD1, IFT122, IFT140, IFT172, IGF1, IGF2, IGF2R, IKBKB, IKBKG, IL10, IL11, IL13, IL17A, IL17RA, IL18, IL19, IL1A, IL1B, IL1RN, IL2, IL20, IL23R, IL25, IL27RA, IL2RA, IL32, IL33R, IL4, IL6, ILK, INF2, INO80, INS, INSR, INVS, IRAK3, IRS1, IRS2, ISG20, ITGA2, ITGAM, JAK2, JUND, KCNE1, KCNE3, KCNJ1, KCNMB1, KCNQ1, KDR, KEAP1, KIDINS220, KIR3DL1, KIT, KL, KLF15, KLF6, KLK1, KLK3, KLK4, KLKB1, KLRC4-KLRK1, KLRK1, KMT2D, KNG1, KNSTRN, KRAS, KRT8, L1CAM, LAMB2, LCAT, LCN2, LDLR, LECT2, LEP, LGALS1, LHB, LHCGR, LIAS, LIF, LIMK2, LIMS1, LIPC, LMNA, LMX1B, LOX, LPA, LPIN1, LPL, LRP2, LRPPRC, LRSAM1, LTA, LTB, LTB4R, LUM, LYST, LZTFL1, MAFB, MAPK1, MAPK14, MAPK8, MAPKBP1, MAT1A, MAT2A, MBL2, MBTPS1, MBTPS2, MCAM, MCTP2, MDK, MECP2, MEFV, MEIS1, MEN1, MET, MFN1, MGP, MICA, MIF, MITF, MKKS, MKS1, MLXIPL, MME, MMP1, MMP2, MMP24, MMP3, MMP7, MMP9, MMRN1, MPO, MPV17, MRGPRF, MRS2, MRTFA, MSC, MSI1, MSN, MSR1, MSTN, MSX2, MT2A, MTHFR, MTOR, MTR, MTRF1, MUC1, MUTYH, MXI1, MYC, MYD88, MYH14, MYH2, MYH9, MYO1E, MYOC, MYOCD, NAMPT, NAT1, NAT2, NAT8, NCF1, NCF2, NDUFAF1, NFE2L2, NFKB1, NGF, NHERF1, NHERF2, NHERF4, NHLRC2, NKX2-1, NKX6-2, NLRP3, NMNAT1, NOS1, NOS2, NOS3, NOTCH1, NOX4, NPHP1, NPHP3, NPHP4, NPHS1, NPHS2, NPPA, NPPB, NPR1, NPY, NQO1, NR0B1, NR1H3, NR3C1, NR3C2, NR4A1, NREP, NT5C1A, NT5E, NTN1, NUP85, NXPH1, OCLN, OCRL, ODAD3, ODC1, OGG1, OLR1, OPA1, OPRM1, OR10A4, P2RX5, P2RX7, P2RY12, P4HTM, PAPPA, PAX2, PCSK2, PDCD1, PDE4D, PDGFB, PDGFD, PDGFRB, PDHA1, PDIA3, PDXP, PDZRN3, PECAM1, PGF, PHOX2A, PIK3CA, PIK3CB, PIK3CD, PIK3CG, PIK3R2, PIN1, PIP5K1B, PKD1, PKD1L2, PKD2, PKHD1, PLA2G10, PLA2G1B, PLA2G2A, PLAT, PLAU, PLB1, PLCE1, PLCL1, PLG, PLN, PLOD2, PLP1, PNO1, POLDIP2, POMC, PON1, POSTN, POU1F1, PPA2, PPARA, PPARD, PPARG, PPARGC1A, PPP2CA, PRDM16, PRDX5, PRKAG2, PRKCB, PRKD1, PRSS54, PRTN3, PSAP, PSEN1, PTBP1, PTEN, PTER, PTGDR2, PTGDS, PTGER4, PTGES, PTGS1, PTGS2, PTH, PTH1R, PTHLH, PTK2, PTPRO, PTX3, RAC1, RAD51C, RALBP1, RAPGEF5, RARRES2, RASAL1, RBFOX2, RBM39, RBM45, RBMS3, RCAN1, RCBTB1, REEP1, REG1A, RELA, REN, RERE, RET, RETN, RGCC, RGMA, RGS2, RHAG, RHCE, RHOV, RIPK3, RLN1, RMDN1, RMDN2, RMDN3, RNASEH2A, RNF19A, RNLS, ROCK1, RPE65, RPGR, RPGRIP1L, RPS19, RREB1, RTEL1, RTN1, RYR2, S100A10, S100A4, S100A9, SAA1, SARNP, SARS2, SCAI, SCARB1, SCD, SCEL, SCGB1A1, SCNN1A, SCNN1B, SDCCAG8, SDHD, SEC61A1, SEC61B, SELE, SELENOS, SEMA6A, SEMA6D, SERPINA1, SERPINA6, SERPINE1, SETD1A, SETD2, SFI1, SFRP1, SFRP2, SFRP5, SGK1, SGPL1, SGPP1, SH2B1, SH2D1A, SH3BP4, SHC1, SHH, SHROOM3, SIK1, SIK3, SIRT1, SIX1, SKOR1, SLC10A2, SLC12A3, SLC13A3, SLC17A5, SLC19A1, SLC19A2, SLC19A3, SLC1A1, SLC20A1, SLC20A2, SLC22A1, SLC22A12, SLC22A2, SLC22A5, SLC24A5, SLC25A13, SLC25A19, SLC29A3, SLC2A6, SLC2A9, SLC33A1, SLC34A1, SLC3A1, SLC40A1, SLC46A1, SLC47A1, SLC4A1, SLC5A2, SLC5A4, SLC6A13, SLC6A19, SLC7A7, SLC7A9, SLC9A1, SLC9A3, SLC9A5, SLC9A6, SLC9C1, SLCO4C1, SLCO6A1, SMAD1, SMAD2, SMAD3, SMAD4, SMAD7, SMN1, SMN2, SMURF2, SNAI1, SOAT2, SOCS1, SOCS3, SOD1, SOD2, SOX18, SOX2, SPESP1, SPHK1, SPINT2, SPP1, SPRY1, SREBF1, SREBF2, SRRM2, SSRP1, ST8SIA4, STAR, STAT1, STAT3, STAT4, STAT6, STIM1, STING1, STUB1, STX2, SYBU, SYNE1, SYT1, SYVN1, TAFAZZIN, TAL1, TBC1D9, TBX1, TCF3, TCF4, TCF7L2, TCIRG1, TCN2, TERT, TF, TFDP2, TFF3, TFPI, TGFA, TGFB1, TGFB2, TGFBR1, THBD, THBS1, THG1L, TICAM2, TIMP1, TIMP2, TLR2, TLR3, TLR4, TLR7, TLR9, TMED7, TMED7-TICAM2, TMEM60, TMEM67, TMSB4X, TNC, TNF, TNFAIP3, TNFRSF11B, TNFRSF17, TNFSF12, TNFSF14, TNFSF9, TNNI3, TNNT2, TNXB, TP53, TPD52, TRAF3IP2, TRAIP, TRAM1, TRPC1, TRPC3, TRPC5, TRPC6, TRPM6, TRPV1, TRPV2, TRPV4, TSC1, TSC2, TTR, TUBB2B, TUG1, TWNK, TXNRD1, UBE2J1, UBE2Q2, UBR1, UCP1, UCP2, UCP3, UMOD, UMODL1, UTS2, VCAM1, VCAN, VDR, VEGFA, VHL, VIM, VKORC1, VPS51, VSX1, VWF, WAS, WDR19, WDR35, WDR37, WDR72, WDR73, WFDC2, WFS1, WIF1, WIPF1, WNK1, WNT10A, WNT11, WNT4, WRN, WT1, XDH, XIAP, XPNPEP3, XRCC4, YWHAZ, YY1AP1, ZBTB16, ZBTB7C, ZFP36, ZMIZ1, ZNF410
Column: Table4.XLSX-Sheet1-SUPPLEMENTARY_TABLE_S4_Predicted_targets_in_CKD
Caption: Click here for additional data file

Genes (30): AGT, AGTR1, AGTR2, AKT1, APOB, APP, BDKRB2, C3, CTNNB1, EDN1, EGF, EGFR, F2, HRAS, IGF1, IL6, INS, MAPK1, MAPK14, MAPK8, NFKB1, PIK3CA, PIK3R2, RELA, SAA1, STAT3, TIMP1, TNF, TP53, VEGFA
Column: Table6.XLSX-Sheet1-Unnamed_1
Caption: Click here for additional data file

Genes (369): ABCA1, ABCB1, ABCC2, ABCC8, ABCG1, ABCG2, ACACA, ACAT1, ACAT2, ACE, ACTN2, ACTN4, ADA, ADAM17, ADI1, ADIPOQ, ADORA1, ADORA2B, ADRA1A, ADRA1B, ADRA1D, ADRB2, AGER, AGT, AGTR1, AGTR2, AGXT, AHSA1, AIRE, AKT1, AKT2, ALB, ALOX5, AMN, ANKH, AOC3, APOA1, APOB, APOE, APP, APRT, AR, ARG2, ATM, ATP1A1, ATP7A, AVPR2, BCAT1, BCL2, BDKRB2, BGLAP, BMP2, BMP4, BMP6, BNIP3, C3, C5, C5AR1, CACNA1C, CALCA, CALM2, CASP3, CAT, CAV1, CBR1, CCL2, CCL3, CCL5, CD28, CD36, CD40, CD40LG, CD44, CDC73, CDKN1A, CDKN2A, CHDH, CHGA, CHP1, CHRM3, CLU, CNR1, CNR2, COL1A1, COL3A1, CPS1, CPT1A, CPT2, CRH, CRP, CSF2, CTNNB1, CTNS, CUBN, CX3CR1, CXCL11, CXCR4, CYGB, CYP1A1, CYP24A1, CYP27B1, CYP2B6, CYP2C19, CYP2C8, CYP3A4, DAB2, DDAH1, DDAH2, DDC, DECR1, DGAT2, DICER1, DKK3, DPP4, DRD1, DRD2, ECE1, EDN1, EDNRA, EGF, EGFR, EGR1, ENPP1, EPO, ESR1, EZR, F2, F2RL1, F3, F7, FAH, FARSB, FAS, FASLG, FASN, FGF1, FGF2, FGF23, FGFR1, FGFR4, FOXP3, GATA3, GH1, GHR, GHRL, GJA1, GLI3, GNAS, GNMT, GNRHR, GPHN, GSTM1, GSTP1, HAS2, HCK, HCRT, HIF1A, HIPK2, HMGCR, HMOX1, HNF1B, HNF4A, HPSE, HRAS, HSD11B1, HSD17B6, HSPA1A, HSPA1B, HTR1A, ICAM1, ID2, IFNG, IGF1, IGF2, IKBKB, IKBKG, IL10, IL13, IL17A, IL17RA, IL1A, IL1B, IL1RN, IL2, IL4, IL6, INS, INSR, KCNE1, KCNJ1, KCNMB1, KCNQ1, KDR, KIT, KL, KLKB1, LCAT, LCN2, LDLR, LEP, LHCGR, LMNA, LRP2, LTA, MAPK1, MAPK14, MAPK8, MAT1A, MAT2A, MET, MGP, MIF, MLXIPL, MME, MMP1, MMP2, MMP3, MMP9, MPO, MSN, MSTN, MT2A, MTHFR, MTOR, MTR, MYC, MYD88, NAMPT, NCF1, NFE2L2, NFKB1, NHERF1, NKX2-1, NOS1, NOS2, NOS3, NOTCH1, NPPA, NPR1, NQO1, NR0B1, NR1H3, NR3C1, NR3C2, NR4A1, NT5C1A, NT5E, OCLN, ODC1, OLR1, OPRM1, PAX2, PDE4D, PDGFB, PDXP, PGF, PIK3CA, PIK3CB, PIK3CD, PIK3CG, PIK3R2, PIN1, PKD2, PLA2G1B, PLAT, PLAU, PLCL1, PLG, PLN, PLOD2, PON1, POU1F1, PPARA, PPARD, PPARG, PPP2CA, PRDM16, PRKCB, PTEN, PTGER4, PTGES, PTGS1, PTGS2, PTHLH, RBM45, RELA, REN, RERE, RET, RGCC, RGS2, RIPK3, ROCK1, RYR2, S100A9, SAA1, SCARB1, SCD, SCGB1A1, SCNN1A, SDHD, SELE, SERPINE1, SGK1, SHH, SIRT1, SIX1, SLC13A3, SLC19A1, SLC19A2, SLC19A3, SLC1A1, SLC22A1, SLC22A2, SLC22A5, SLC3A1, SLC46A1, SLC47A1, SLC6A13, SLC7A9, SLC9A1, SLC9A6, SMAD7, SNAI1, SOAT2, SOCS1, SOD1, SOD2, SPP1, SPRY1, SREBF1, SSRP1, STAR, STAT1, STAT3, STIM1, STUB1, SYT1, TAL1, TCF3, TERT, TFPI, TGFB1, TGFB2, THBD, TICAM2, TIMP1, TLR3, TLR4, TLR7, TLR9, TNC, TNF, TNFAIP3, TNNI3, TNNT2, TP53, TRPV1, TXNRD1, UTS2, VCAM1, VDR, VEGFA, VKORC1, WNT11, WNT4, WT1, XDH, XIAP
Column: Table5.XLSX-Sheet1-SUPPLEMENTARY_TABLE_S5_Common_targets_between_BYF_and_CKD
Caption: Click here for additional data file

Genes (2126): AADAT, AAGAB, AARS1, AARS2, AARSD1, AASS, ABAT, ABCA1, ABCB1, ABCB11, ABCB4, ABCC2, ABCC4, ABCC8, ABCC9, ABCF1, ABCG1, ABCG2, ABHD5, ABL1, ABL2, ACACA, ACACB, ACAD8, ACADM, ACADS, ACADSB, ACAT1, ACAT2, ACE, ACE2, ACHE, ACIN1, ACLY, ACMSD, ACO2, ACOT4, ACOT8, ACOX1, ACP1, ACP3, ACP5, ACSL1, ACSL3, ACSL4, ACSS1, ACSS2, ACTB, ACTN2, ACTN3, ACTN4, ACVR1, ACVR1B, ACVR2A, ACVRL1, ACY1, ACY3, ADA, ADA2, ADAM17, ADAM8, ADAP1, ADAP2, ADCY1, ADCY2, ADCY3, ADCY5, ADCY6, ADH1A, ADH1B, ADH1C, ADH4, ADH7, ADI1, ADIPOQ, ADIRF, ADK, ADORA1, ADORA2A, ADORA2B, ADORA3, ADRA1A, ADRA1B, ADRA1D, ADRA2A, ADRA2B, ADRA2C, ADRB1, ADRB2, ADRB3, ADSL, ADSS1, ADSS2, AFG3L2, AFM, AFMID, AGER, AGRN, AGT, AGTR1, AGTR2, AGTRAP, AGXT, AGXT2, AHCY, AHCYL1, AHR, AHSA1, AIF1, AIFM1, AIMP1, AIRE, AK5, AK9, AKR1B1, AKR1C1, AKR1C2, AKR1C3, AKR1C4, AKR1D1, AKT1, AKT2, AKT3, ALAD, ALAS1, ALAS2, ALB, ALDH18A1, ALDH1A1, ALDH1A2, ALDH1A3, ALDH1B1, ALDH1L1, ALDH1L2, ALDH2, ALDH3A1, ALDH3A2, ALDH3B1, ALDH3B2, ALDH4A1, ALDH5A1, ALDH7A1, ALDH8A1, ALDH9A1, ALDOA, ALDOB, ALDOC, ALG10, ALG10B, ALG5, ALK, ALKBH7, ALOX15, ALOX15B, ALOX5, ALOX5AP, ALPI, AMD1, AMDHD1, AMELX, AMHR2, AMN, AMPD3, AMT, ANAPC2, ANG, ANGPT1, ANK2, ANK3, ANKH, ANPEP, ANXA1, ANXA13, ANXA7, AOC1, AOC2, AOC3, AOX1, AP3D1, APAF1, APBB1, APC, APIP, APLN, APLP1, APOA1, APOA2, APOB, APOC2, APOD, APOE, APP, APRT, AQP1, AQP2, AQP8, AQP9, AR, ARAF, ARCN1, AREG, ARF1, ARF6, ARFGEF2, ARG1, ARG2, ARHGEF2, ARID1A, ARPIN, ARRB1, ARRB2, ARRDC3, ARV1, ARX, ASCL1, ASL, ASMT, ASNS, ASNSD1, ASPA, ASPG, ASPH, ASRGL1, ASS1, ASXL2, ATIC, ATM, ATP11C, ATP13A2, ATP1A1, ATP1A2, ATP1A3, ATP23, ATP2A1, ATP2B4, ATP2C1, ATP4A, ATP5F1A, ATP5F1B, ATP5F1C, ATP6AP1, ATP7A, ATP8A1, ATP8A2, ATP8B1, AUH, AURKA, AVP, AVPR1A, AVPR1B, AVPR2, AZIN1, AZIN2, B4GALT1, B4GALT4, BAAT, BACE1, BAD, BAK1, BAP1, BARD1, BAX, BBOX1, BCAT1, BCAT2, BCHE, BCKDHA, BCKDHB, BCKDK, BCL11A, BCL11B, BCL2, BCL2L1, BCL2L11, BCO2, BDH1, BDKRB2, BGLAP, BHMT, BHMT2, BICD1, BIRC5, BLM, BLVRA, BLVRB, BMP15, BMP2, BMP4, BMP5, BMP6, BNIP3, BRCA1, C1QTNF1, C2CD5, C3, C5, C5AR1, CA1, CA2, CA7, CABP1, CACNA1A, CACNA1B, CACNA1C, CACNA1D, CACNA1H, CACNA1S, CACNA2D1, CACNA2D2, CACNB1, CACNG1, CACNG2, CAD, CALB1, CALCA, CALCOCO2, CALCR, CALHM1, CALM1, CALM2, CALM3, CALML3, CALR, CALU, CALY, CAMK2A, CAMK2D, CAMK2G, CAPN3, CAPN5, CARTPT, CASP3, CASP7, CASP8, CASP9, CASQ1, CASQ2, CAT, CAV1, CAV2, CAV3, CBFA2T3, CBR1, CBR4, CBS, CCL2, CCL24, CCL3, CCL5, CCM2L, CCN1, CCNA2, CCNB1, CCND1, CCND2, CCS, CD101, CD28, CD300A, CD34, CD36, CD40, CD40LG, CD44, CD47, CD55, CD5L, CD63, CD74, CDC20, CDC25B, CDC25C, CDC42, CDC5L, CDC73, CDH11, CDH3, CDH5, CDH8, CDK1, CDK15, CDK2, CDK4, CDK5R1, CDK5R2, CDK6, CDKN1A, CDKN2A, CDO1, CDT1, CEBPA, CEND1, CERS1, CES1, CETN1, CETN2, CFLAR, CHAT, CHDH, CHEK1, CHEK2, CHGA, CHKA, CHP1, CHRFAM7A, CHRM1, CHRM2, CHRM3, CHRM4, CHRM5, CHRNA1, CHRNA10, CHRNA2, CHRNA3, CHRNA4, CHRNA5, CHRNA6, CHRNA7, CHRNA9, CHRNB1, CHRNB2, CHRNB3, CHRNB4, CHRND, CHRNE, CHRNG, CHUK, CIAO3, CKB, CKM, CKMT1A, CKMT1B, CKMT2, CLDN4, CLDN5, CLN3, CLU, CMPK1, CMPK2, CNR1, CNR2, CNST, CNTN2, CNTNAP4, COL1A1, COL27A1, COL3A1, COLGALT1, COLGALT2, COLQ, COMT, COX4I1, COX5A, COX5B, COX6A2, COX6B1, COX6C, COX7A1, COX7B, COX7B2, COX7C, COX8A, CPEB3, CPLX2, CPS1, CPT1A, CPT2, CRACR2A, CRAT, CRBN, CREB1, CRH, CRHBP, CRHR1, CRHR2, CRLF1, CROT, CRP, CRTAP, CRYZ, CSF1, CSF2, CSNK2A1, CTCF, CTH, CTNNB1, CTNNBIP1, CTNS, CTPS1, CTPS2, CTR9, CTRB1, CTSD, CUBN, CWC15, CX3CR1, CXCL10, CXCL11, CXCL13, CXCL2, CXCL8, CXCR4, CYB5R1, CYB5R3, CYCS, CYGB, CYP11A1, CYP17A1, CYP19A1, CYP1A1, CYP1A2, CYP1B1, CYP21A2, CYP24A1, CYP27A1, CYP27B1, CYP2A6, CYP2B6, CYP2C19, CYP2C8, CYP2E1, CYP2R1, CYP39A1, CYP3A4, CYP4B1, CYP4F11, CYP4F2, CYP51A1, DAB2, DAB2IP, DAO, DAPK2, DARS1, DARS2, DAZAP1, DBH, DBT, DCAF5, DCK, DCPH1, DCSTAMP, DCT, DDAH1, DDAH2, DDC, DDO, DDX17, DDX21, DDX23, DDX3X, DDX5, DDX50, DECR1, DECR2, DFFB, DGAT2, DGKA, DGKD, DGKG, DGKI, DHCR7, DHFR, DHFR2, DHODH, DHRS3, DHRS4, DHRS9, DHTKD1, DHX9, DICER1, DIO1, DIXDC1, DKK3, DLD, DLG4, DLL1, DLST, DMGDH, DMTN, DNAJA1, DNAJA3, DNAJB9, DNAJC15, DNM3, DNMT1, DNMT3A, DOCK4, DOCK5, DPP4, DPPA3, DPYD, DPYS, DPYSL2, DRD1, DRD2, DRD3, DRD4, DRD5, DTNBP1, DTYMK, DUOX2, DUT, E2F1, E2F2, EARS2, ECE1, ECI1, ECI2, EDA, EDN1, EDN2, EDNRA, EEA1, EEF1E1, EFTUD2, EGF, EGFR, EGLN1, EGLN2, EGLN3, EGR1, EHHADH, EIF2AK1, EIF6, ELAVL1, ELK1, ELOVL1, ELOVL3, ELOVL4, ELOVL6, ELOVL7, ENOPH1, ENPP1, ENPP3, ENPP6, EOMES, EP300, EPCAM, EPHA4, EPHB1, EPHX2, EPM2A, EPO, EPRS1, EPX, ERBB2, ERBB3, ERN2, ERO1B, ESR1, ESR2, ESRRG, ETFDH, ETHE1, EZR, F10, F11, F12, F2, F2RL1, F3, F7, F9, FABP3, FABP6, FADD, FADS1, FADS2, FAH, FAHD1, FARS2, FARSA, FARSB, FAS, FASLG, FASN, FBL, FBLN1, FBP1, FBXO45, FCER1A, FCER1G, FCER2, FDXR, FECH, FER, FEZF2, FFAR1, FGA, FGF1, FGF10, FGF2, FGF23, FGF4, FGF7, FGFR1, FGFR2, FGFR3, FGFR4, FGFRL1, FH, FKBP1A, FKBP1B, FLAD1, FLNA, FLOT1, FMR1, FNDC5, FNTA, FOLR1, FOLR2, FOLR3, FOS, FOXA1, FOXL2, FOXP3, FSCN1, FTCD, FURIN, FUT7, FXN, FXYD2, FZD1, FZD2, G6PC1, G6PD, GAA, GABBR1, GABBR2, GABRA1, GABRA2, GABRA3, GABRA4, GABRA5, GABRA6, GABRB1, GABRB2, GABRB3, GABRD, GABRE, GABRG1, GABRG2, GABRG3, GABRP, GABRQ, GABRR1, GABRR2, GABRR3, GAD1, GAD2, GADD45A, GAL3ST1, GALC, GAMT, GAPDH, GART, GAS6, GATA3, GATM, GBA1, GBA2, GC, GCAT, GCDH, GCH1, GCLC, GCSH, GDF5, GDPGP1, GET3, GFER, GFI1, GGCX, GGT5, GH1, GHR, GHRH, GHRL, GJA1, GJA5, GJD4, GLDC, GLI3, GLRA1, GLRA2, GLRA3, GLRB, GLS, GLS2, GLUD1, GLUL, GLYAT, GLYATL1, GLYATL2, GLYATL3, GLYR1, GM2A, GNA15, GNAS, GNAT1, GNAT2, GNAT3, GNB5, GNMT, GNRHR, GOT1, GOT1L1, GOT2, GP9, GPBAR1, GPD1L, GPER1, GPHN, GPI, GPLD1, GPM6B, GPR101, GPR143, GPR18, GPR27, GPR39, GPR68, GPRC5A, GPT, GPT2, GPX7, GREM1, GRIA1, GRIA2, GRIA3, GRIA4, GRIK1, GRIK2, GRIK3, GRIK4, GRIK5, GRIN1, GRIN2A, GRIN2B, GRIN2C, GRIN2D, GRIN3A, GRIN3B, GRK2, GRK3, GRM6, GRM7, GSK3A, GSK3B, GSR, GSS, GSTA2, GSTM1, GSTM2, GSTP1, GUCA1A, GUCY1B1, GUK1, H1-10, H1-2, H2AC18, H2AZ1, HAAO, HACD1, HACL1, HACL2, HADHA, HADHB, HAL, HAND2, HAP1, HARS1, HARS2, HAS2, HBA1, HBA2, HCAR2, HCK, HCN2, HCN3, HCN4, HCRT, HDAC1, HDAC2, HDAC9, HDC, HEBP2, HEG1, HELB, HERC5, HIBADH, HIBCH, HIF1A, HIF1AN, HINT1, HIPK2, HK2, HLCS, HMBS, HMGA2, HMGCL, HMGCR, HMOX1, HNF1B, HNF4A, HNF4G, HNMT, HNRNPA1, HNRNPA2B1, HNRNPA3, HNRNPC, HNRNPK, HNRNPL, HNRNPR, HNRNPU, HOGA1, HOMER1, HOPX, HOXA5, HPGD, HPN, HPRT1, HPS4, HPSE, HPX, HRAS, HRC, HRH1, HRH2, HRH3, HRH4, HSD11B1, HSD17B1, HSD17B11, HSD17B2, HSD17B3, HSD17B6, HSD17B8, HSD3B1, HSF1, HSP90AA1, HSP90AB1, HSPA1A, HSPA1B, HSPA5, HSPA8, HSPB1, HTN1, HTR1A, HTR1B, HTR1D, HTR1E, HTR1F, HTR2A, HTR2B, HTR2C, HTR3A, HTR3B, HTR3C, HTR3D, HTR3E, HTR4, HTR5A, HTR6, HTR7, HTT, HYAL2, IARS1, IARS2, ICAM1, ICMT, ID2, IDNK, IDO1, IER3IP1, IFNG, IGF1, IGF1R, IGF2, IGFBP3, IHH, IKBKB, IKBKG, IL10, IL13, IL17A, IL17RA, IL18R1, IL1A, IL1B, IL1RN, IL2, IL34, IL4, IL4I1, IL6, ILF2, IMPA1, IMPA2, IMPDH1, IMPDH2, INS, INSM1, INSR, IRF1, IRX5, ISCU, ISYNA1, ITGAL, ITGAV, ITGB2, ITGB3, ITPR1, ITPR2, ITPR3, IVD, IYD, IZUMO1R, JAK3, JAML, JMJD6, JUN, JUNB, JUP, KANK2, KARS1, KCNA1, KCNA10, KCNA2, KCNA3, KCNA4, KCNA5, KCNA6, KCNA7, KCNB1, KCNB2, KCNC1, KCNC2, KCNC3, KCND1, KCND2, KCND3, KCNE1, KCNE2, KCNE5, KCNH2, KCNH6, KCNH7, KCNIP2, KCNJ1, KCNJ10, KCNJ11, KCNJ3, KCNJ5, KCNJ6, KCNJ8, KCNJ9, KCNK1, KCNK4, KCNK6, KCNMA1, KCNMB1, KCNMB2, KCNMB3, KCNMB4, KCNN1, KCNN2, KCNN3, KCNN4, KCNQ1, KDM3A, KDM6B, KDR, KGD4, KHDRBS1, KIF14, KISS1, KIT, KL, KLF4, KLF5, KLF9, KLHL3, KLKB1, KMO, KMT2A, KPNA1, KPNA3, KYAT1, KYAT3, KYNU, L3HYPDH, LACTB, LALBA, LAMP2, LANCL2, LARP4B, LARS1, LARS2, LCAT, LCMT1, LCMT2, LCN2, LDLR, LEF1, LEP, LGALS3, LGALS9, LGSN, LHCGR, LHX6, LIG4, LILRB1, LMNA, LONP1, LPCAT1, LRAT, LRP2, LRRC4B, LRRC8A, LRRK2, LRTOMT, LTA, LTA4H, LTF, LTK, LY96, LYZ, MAD2L2, MAGI2, MAOA, MAOB, MAP2, MAP2K1, MAP2K5, MAP4K4, MAPK1, MAPK14, MAPK8, MAPK8IP2, MAPK9, MAS1, MAT1A, MAT2A, MATN1, MC1R, MC2R, MC3R, MC4R, MC5R, MCAT, MCCC1, MCCC2, MCEE, MCL1, MCM3, MDM2, ME2, MECOM, MECR, MED1, MEF2C, MET, METAP2, METRNL, MEX3C, MGAM, MGP, MIF, MIP, MKI67, MLNR, MLXIPL, MLYCD, MMAA, MMAB, MMACHC, MME, MMP1, MMP13, MMP2, MMP28, MMP3, MMP8, MMP9, MMUT, MOCOS, MOCS1, MOCS2, MOCS3, MOXD1, MPO, MPST, MRI1, MS4A2, MSN, MSTN, MT-CO1, MT-CO2, MT-CO3, MT2A, MT3, MTAP, MTFMT, MTHFD1, MTHFD1L, MTHFD2, MTHFD2L, MTHFR, MTHFS, MTNR1A, MTNR1B, MTOR, MTR, MTRR, MTTP, MYBPC3, MYC, MYD88, MYL2, MYLK2, MYO5A, MYOD1, MZB1, NACA, NAE1, NAGS, NAMPT, NAPEPLD, NAPRT, NARS1, NARS2, NAT10, NAV2, NCBP2, NCF1, NCK1, NCK2, NCKAP1L, NCOA1, NCOA2, NCOA3, NCOR1, NDRG2, NDUFS6, NEDD4, NEDD4L, NEFH, NEFL, NEUROD2, NF1, NF2, NFE2L2, NFIB, NFKB1, NFKB2, NFKBIA, NFKBIE, NFS1, NFX1, NGFR, NHERF1, NIT2, NKX2-1, NKX3-1, NLGN1, NLGN3, NLRP11, NMI, NMUR2, NOD2, NODAL, NOLC1, NONO, NOP2, NOS1, NOS1AP, NOS2, NOS3, NOTCH1, NOTCH2, NOX1, NOX3, NOXRED1, NPC1L1, NPEPPS, NPM1, NPPA, NPPC, NPR1, NPR2, NPR3, NPY5R, NQO1, NQO2, NR0B1, NR1D1, NR1H2, NR1H3, NR1H4, NR1I2, NR1I3, NR3C1, NR3C2, NR4A1, NRG1, NRP1, NRXN1, NRXN2, NRXN3, NSD2, NT5C1A, NT5C2, NT5E, NT5M, NTSR1, NUCLEOLIN, NUDT12, NUDT3, NUDT9, NUF2, NUFIP2, OAT, OAZ1, OAZ2, OAZ3, OCA2, OCLN, OCSTAMP, ODC1, OGDH, OGDHL, OGFOD1, OLR1, OPLAH, OPN3, OPN4, OPRD1, OPRK1, OPRL1, OPRM1, ORM1, ORM2, ORMDL1, ORMDL2, OSBPL8, OTC, OXCT1, OXCT2, OXER1, OXSM, OXT, OXTR, P2RX1, P2RX2, P2RX3, P2RY1, P2RY2, P3H1, P3H2, P3H3, P4HA1, P4HA2, P4HA3, P4HB, PADI1, PADI2, PADI3, PADI4, PADI6, PAEP, PAH, PAICS, PALM, PAM, PANX1, PAOX, PARK7, PARP1, PARP10, PARP4, PARS2, PAWR, PAX2, PAX3, PAX7, PAXBP1, PC, PCCA, PCCB, PCK1, PCMT1, PCMTD1, PCMTD2, PCNA, PCOLCE, PCSK6, PCSK9, PCYT1A, PCYT1B, PDE10A, PDE11A, PDE1A, PDE1B, PDE1C, PDE2A, PDE3A, PDE3B, PDE4A, PDE4B, PDE4C, PDE4D, PDE5A, PDE6A, PDE6B, PDE6C, PDE7A, PDE7B, PDE8A, PDE8B, PDE9A, PDGFA, PDGFB, PDXK, PDXP, PECR, PER2, PEX14, PEX5, PF4, PFAS, PFKL, PGD, PGF, PGLS, PGR, PHB1, PHF14, PHGDH, PHKG2, PHOSPHO1, PHOSPHO2, PHOX2B, PHYKPL, PI4K2A, PIAS1, PID1, PIK3AP1, PIK3CA, PIK3CB, PIK3CD, PIK3CG, PIK3R1, PIK3R2, PIK3R3, PIK3R5, PIK3R6, PIM1, PIN1, PINK1, PIPOX, PISD, PKD2, PKIA, PKLR, PKP2, PKP3, PLA2G1B, PLA2G2D, PLA2G2E, PLA2G4A, PLA2G6, PLA2R1, PLAT, PLAU, PLCB1, PLCG2, PLCL1, PLD1, PLD2, PLD3, PLD4, PLG, PLK1, PLN, PLOD1, PLOD2, PLOD3, PLPBP, PML, PMP2, PNLIPRP2, PNMT, PNP, PNPLA2, PNPO, PNPT1, PODXL, POLA1, POLA2, POLB, POLE, POLE2, POLE3, POLE4, PON1, POR, POU1F1, POU3F2, POU3F3, POU4F3, PPARA, PPARD, PPARG, PPARGC1B, PPAT, PPIA, PPIAL4A, PPIAL4C, PPIAL4D, PPIAL4E, PPIAL4F, PPIB, PPIC, PPIF, PPIG, PPIH, PPM1D, PPP1R15A, PPP1R1B, PPP1R9B, PPP2CA, PPP2CB, PPP2R1A, PPP3CA, PPP3CB, PPP3R1, PPT1, PRDM16, PRDM8, PRG3, PRKAA1, PRKAA2, PRKAB1, PRKAB2, PRKACA, PRKCA, PRKCB, PRKCD, PRKCG, PRKDC, PRKN, PRLR, PRNP, PROC, PRODH, PRODH2, PROS1, PROZ, PRPF19, PRPF4, PRPF8, PRPH, PRPS1, PRSS1, PRSS12, PRSS3, PSAT1, PSMD3, PSME3, PSPH, PTDSS1, PTDSS2, PTEN, PTGER1, PTGER2, PTGER3, PTGER4, PTGES, PTGFR, PTGIR, PTGIS, PTGS1, PTGS2, PTHLH, PTK2B, PTPN1, PTPN2, PVR, PYCR1, PYCR2, PYCR3, PYGB, PYGL, PYGM, QDPR, QPRT, QTRT1, RAB1A, RAB3A, RAB3B, RAB7A, RAB8B, RACK1, RAD51, RAF1, RAG1, RAG2, RANBP2, RAP1GAP, RAPGEF2, RARA, RARB, RARG, RARRES1, RARS1, RASA1, RASSF1, RB1, RBM45, RBMX, RBP1, RBP3, RCAN3, RCVRN, RDH11, RDH12, RDH13, RDH14, RDH5, RDH8, RELA, REN, RERE, REST, RET, RETSAT, RFK, RGCC, RGS2, RHO, RHOA, RHOH, RINT1, RIPK1, RIPK2, RIPK3, RLBP1, RNASE1, RNASE2, RNASE4, RNASE8, RNF207, ROCK1, ROCK2, RPL12, RPL13, RPL13A, RPL31, RPL7A, RPS16, RPS25, RPS6KA2, RPS6KB1, RRM1, RRM2, RRM2B, RSAD2, RTN2, RUNX1T1, RUNX2, RXFP4, RXRA, RXRB, RXRG, RYR1, RYR2, RYR3, S100A8, S100A9, S100G, S1PR2, SAA1, SALL1, SAP18, SART3, SAXO1, SC5D, SCARB1, SCD, SCD5, SCGB1A1, SCN10A, SCN11A, SCN1A, SCN1B, SCN2A, SCN2B, SCN3A, SCN3B, SCN4A, SCN4B, SCN5A, SCN7A, SCN8A, SCN9A, SCNN1A, SCNN1B, SCNN1D, SCNN1G, SCT, SDC4, SDHA, SDHAF2, SDHB, SDHC, SDHD, SDS, SDSL, SEC14L2, SEC14L3, SEC14L4, SEC14L6, SELE, SELP, SEMA4D, SERPINB3, SERPINB7, SERPINE1, SERPINE2, SERPINF2, SERPINH1, SET, SF3A1, SF3B1, SF3B2, SF3B3, SFN, SFPQ, SFXN5, SGK1, SH3RF1, SHANK1, SHANK3, SHBG, SHH, SHMT1, SHMT2, SIPA1, SIRT1, SIRT2, SIX1, SIX3, SIX4, SLC11A1, SLC12A1, SLC12A2, SLC12A4, SLC12A5, SLC12A6, SLC12A7, SLC13A1, SLC13A2, SLC13A3, SLC13A4, SLC13A5, SLC16A12, SLC17A7, SLC18A1, SLC18A2, SLC18A3, SLC19A1, SLC19A2, SLC19A3, SLC1A1, SLC1A2, SLC1A3, SLC1A4, SLC1A5, SLC1A6, SLC22A1, SLC22A11, SLC22A2, SLC22A3, SLC22A4, SLC22A5, SLC22A6, SLC22A8, SLC25A1, SLC25A10, SLC25A12, SLC25A13, SLC25A15, SLC25A2, SLC25A20, SLC25A29, SLC25A32, SLC25A4, SLC25A5, SLC25A6, SLC26A6, SLC28A1, SLC28A3, SLC29A1, SLC29A2, SLC2A1, SLC2A2, SLC2A4, SLC32A1, SLC35G1, SLC36A1, SLC36A2, SLC36A3, SLC38A3, SLC38A7, SLC3A1, SLC3A2, SLC44A4, SLC46A1, SLC47A1, SLC52A3, SLC5A5, SLC5A7, SLC66A1, SLC6A1, SLC6A11, SLC6A12, SLC6A13, SLC6A14, SLC6A2, SLC6A3, SLC6A4, SLC6A5, SLC6A6, SLC6A7, SLC6A8, SLC6A9, SLC7A1, SLC7A10, SLC7A11, SLC7A14, SLC7A2, SLC7A3, SLC7A4, SLC7A7, SLC7A8, SLC7A9, SLC8A1, SLC8A2, SLC8A3, SLC8B1, SLC9A1, SLC9A6, SLCO1B1, SLCO1B3, SLIT2, SLIT3, SLITRK6, SLPI, SMAD7, SMO, SMOX, SMPD1, SMPD3, SMPD4, SMS, SNAI1, SNAI2, SNCA, SNRNP200, SNRPA, SNRPA1, SNRPB2, SNRPD1, SNRPD2, SNRPD3, SNTG2, SNW1, SNX3, SOAT1, SOAT2, SOCS1, SOD1, SOD2, SOD3, SORCS3, SOSTDC1, SOX15, SOX17, SOX9, SP1, SP3, SPARC, SPI1, SPIDR, SPP1, SPR, SPRY1, SPRY2, SPTLC1, SPTLC2, SPX, SQOR, SRC, SRD5A1, SRD5A2, SRD5A3, SREBF1, SRI, SRPK1, SRPK2, SRR, SRRM1, SRSF1, SRSF2, SRSF6, SSRP1, SSTR2, SSTR5, STAP1, STAR, STAT1, STAT3, STAT5A, STAT5B, STATH, STIM1, STIM2, STIMATE, STK17B, STOM, STUB1, STX1A, STX3, SUCLA2, SUCLG1, SUCLG2, SUCNR1, SUGCT, SULT1E1, SULT2A1, SUMO1, SUMO4, SUOX, SUPV3L1, SYK, SYNCRIP, SYT1, SYT2, TAAR1, TAC1, TAC4, TACR1, TACR2, TAF7, TAL1, TALDO1, TARS1, TARS2, TAS1R1, TAS1R2, TAS1R3, TAT, TBC1D20, TBC1D32, TBPL1, TBR1, TBX21, TBXA2R, TBXAS1, TCF3, TCN1, TCOF1, TDO2, TERT, TESC, TET1, TFAP2B, TFAP2C, TFF1, TFPI, TGFB1, TGFB1I1, TGFB2, TH, THBD, THNSL1, THNSL2, THRA, THRB, TICAM2, TIGAR, TIMP1, TIRAP, TK1, TKT, TLR3, TLR4, TLR7, TLR8, TLR9, TMBIM6, TMLHE, TNC, TNF, TNFAIP3, TNFRSF11A, TNFSF11, TNK2, TNNC1, TNNI2, TNNI3, TNNI3K, TNNT1, TNNT2, TNNT3, TNR, TOMM40, TOMM40L, TOP1, TOP1MT, TOP2A, TOP2B, TOP3A, TOP3B, TOX3, TP53, TP63, TPH1, TPH2, TPI1, TPK1, TPM1, TPMT, TPO, TRAPPC3, TREM1, TRH, TRIM24, TRIM28, TRPA1, TRPM1, TRPM2, TRPM8, TRPV1, TRPV3, TSPO, TST, TTPA, TUBA4A, TUBB, TUBB1, TWIST1, TXNRD1, TYMP, TYMS, TYR, TYRP1, TYW5, UBE2B, UBIAD1, UBR5, UCHL1, UCN, UCN2, UGCG, UGT1A1, UGT3A1, UGT3A2, UGT8, UMPS, UNC93B1, UROC1, UROD, UROS, UTS2, UTS2R, VANGL2, VAPA, VAPB, VARS1, VARS2, VCAM1, VCP, VDAC1, VDAC2, VDAC3, VDR, VEGFA, VIP, VKORC1, VKORC1L1, VTI1A, WARS1, WARS2, WDHD1, WDR77, WLS, WNK4, WNT10B, WNT11, WNT2, WNT2B, WNT4, WNT5A, WNT7B, WT1, XCL1, XDH, XIAP, XPO1, XRCC4, XRCC5, YARS1, YARS2, YBX3, YTHDC2, YWHAE, YWHAH, ZFP42, ZFPM1, ZNF219, ZNF536, ZP3, ZP4, ZPR1
Column: Table3.XLSX-Sheet1-Unnamed_1
Caption: Click here for additional data file

Paper: PMC8634166
